Paper: PMC11160729
Gene lists read by software from the paper's tables and supplementary files (Rummagene). Names were converted to human gene symbols, whatever the organism studied; row order is not kept.

Column: NIHPP2024.05.31.596483v1-supplement-2.pdf-5-DMC1
Genes (18): HORMAD1 HORMAD2 INCA1 MEIOB PRDM9 RAD51AP2 SCML1 SHCBP1L SMC1B SPATA22 SPDYA SPO11 SYCE2 SYCE3 SYCP1 SYCP2 SYCP3 TEX12
